Paper: PMC4577297
Source: Rummagene, which extracts columns of genes from supplementary tables. Genes are given as human symbols even where the study used another organism, and not in the table's order.

Column: NIHMS698149-supplement-9.xlsx-Upstream_Transcr_Regs_GMP-Â_2000-2015_QIAGEN_All_rights_reserved
Caption: PCR as described48. Primer sequences used for quantitative PCR in this study are in **Supplementary Table 4**
Genes (13): ATF6B GABPA GABPB1 HIVEP3 MRTFB MRTFA CEBPE NFE2L2 ATF6 XBP1 TP53 TFEB ERF

Column: NIHMS698149-supplement-9.xlsx-Upstream_Transcr_Reg_GATA2_TD-Â_2000-2015_QIAGEN_All_rights_reserved
Caption: PCR as described48. Primer sequences used for quantitative PCR in this study are in **Supplementary Table 4**
Genes (79): ARNT EIF2B1 FOXO1 EIF2A HMGB1 IRF2 TSC22D3 FEV ATF2 XBP1 RPSA HTT PRDM1 RELA RFXAP CDX1 TIAL1 DDIT3 NPAS4 CLOCK SPIC EPAS1 SPI1 ATF4 SRF ECSIT NFE2L2 GATA1 HOXD3 CEBPB MYC CARM1 SP1 IRF6 NEUROG1 CIITA HNF1A EGR1 STAT4 STAT3 TP53 HIF1A NCOR1 IRF4 GPBP1 HMGA1 PPP1R13L TFEB CEBPG SREBF2 NFATC1 ELF3 MAFA YBX1 HEXIM1 FOXA3 SP3 ATF1 SIN3A SREBF1 DACH1 JUN FOXO4 HOXB8 ATF3 NUPR1 CEBPD HOXD10 ARNT2 KEAP1 MYBBP1A ELK1 ATF6B MRTFA SIAH2 KLF2 CDX2 SBNO2 TP73
